Paper: PMC7749631
Source: Rummagene, which extracts columns of genes from supplementary tables. Genes are given as human symbols even where the study used another organism, and not in the table's order.

Column: supp_076281.120_Supplemental_Table_S2_Human_SILAC.xlsx-Detected_Protein_Ratios-Gene_Name
Caption: Supplemental Material
Genes (850): AAAS, AAR2, AATF, ABCF1, ABCF2, ACADVL, ACIN1, ACTR5, ACTR8, ADAR, AEN, AFF1, AHCTF1, AHNAK, AIFM1, ALYREF, ANXA2, APMAP, AQR, ARID2, ASPH, ATP5F1A, ATP5F1B, ATP5F1C, ATP5PB, ATXN2L, BAG1, BAG2, BANF1, BAZ1A, BAZ1B, BAZ2A, BCAS2, BCLAF1, BLM, BMS1, BOP1, BRD1, BRD7, BRIX1, BSG, BUB3, BUD31, BYSL, C18orf21, C1QBP, C1orf226, C1orf35, C8orf33, CANX, CAPRIN1, CAPZB, CBX4, CBX5, CCAR2, CCDC137, CCDC59, CCDC86, CCNK, CCT6A, CCT8, CD2BP2, CDC40, CDC5L, CDC73, CDK12, CEBPZ, CENPV, CFAP20, CGAS, CHAF1B, CHAMP1, CHCHD3, CHD1, CHD2, CHERP, CHLSN, CHTOP, CIRBP, CISD1, CKAP4, CLP1, CMAS, CMSS1, CNBP, COIL, COPA, COX5A, CPS1, CPSF1, CPSF2, CPSF3, CPSF6, CPSF7, CPT1A, CRNKL1, CSNK2A2, CSTF1, CWC27, DAP3, DARS1, DAZAP1, DCAF13, DDB1, DDOST, DDX1, DDX10, DDX17, DDX18, DDX21, DDX23, DDX24, DDX27, DDX28, DDX31, DDX39A, DDX41, DDX47, DDX49, DDX5, DDX50, DDX51, DDX52, DDX54, DDX55, DDX56, DEK, DHX15, DHX16, DHX30, DHX33, DHX36, DHX37, DHX57, DHX8, DHX9, DIDO1, DIMT1, DKC1, DLAT, DMAP1, DNAJA1, DNAJA2, DNAJA3, DNAJC9, DNMT1, DPF2, DPM1, DSP, DYNLL1, EBNA1BP2, EED, EEF1G, EEF2, EFTUD2, EHMT1, EHMT2, EIF2S2, EIF3A, EIF3D, EIF3E, EIF3F, EIF3G, EIF3L, EIF4A3, EIF5B, EMD, EME1, EMG1, EPRS1, ERCC3, ERH, ERI1, ESF1, ESYT2, ETFB, EWSR1, EXOSC1, EXOSC10, EXOSC2, EXOSC4, EXOSC5, EXOSC6, EXOSC8, EXOSC9, FAR1, FAU, FBL, FBLL1, FGF2, FIBP, FLYWCH1, FMR1, FTSJ3, FUBP1, FUBP3, FUS, FXR1, FXR2, G3BP1, G3BP2, GADD45GIP1, GAPDH, GAR1, GATAD2A, GLG1, GLYR1, GNL2, GNL3, GPATCH4, GRWD1, GTF3C1, GTF3C2, GTF3C3, GTF3C4, GTF3C5, GTPBP10, GTPBP4, H1-0, H1-10, H1-2, H1-6, HADHA, HADHB, HDAC2, HEATR1, HELZ2, HLTF, HMG20A, HMGB1, HMGB2, HNRNPA0, HNRNPA2B1, HNRNPA3, HNRNPAB, HNRNPD, HNRNPDL, HNRNPF, HNRNPH1, HNRNPH2, HNRNPH3, HNRNPK, HNRNPM, HNRNPR, HNRNPUL1, HP1BP3, HPSE, HSD17B10, HSPA5, HSPA9, HSPB1, HSPD1, HTATIP2, HYOU1, IARS1, IGF2BP1, IGF2R, IGHMBP2, ILF2, ILF3, IMMT, IMP3, IMPDH2, INO80, INTS1, ISG20L2, KDM2A, KDM2B, KHSRP, KIAA1671, KIF22, KIF23, KMT2A, KNOP1, KPNA1, KPNA2, KPNA3, KPNA4, KPNB1, KRI1, KRR1, KRT18, LAMA5, LANCL2, LARP7, LAS1L, LBR, LDLR, LENG8, LIG3, LLPH, LMNA, LMNB1, LMNB2, LMO7, LPCAT1, LRPPRC, LRWD1, LUC7L3, LYAR, MAGOHB, MAN2A1, MAP7, MATR3, MAZ, MBD1, MBD2, MBD4, MCM2, MCM3, MCM4, MCM5, MCM6, MCM7, MDN1, MEAF6, MECP2, MED14, MEN1, MIDEAS, MKI67, MOV10, MPHOSPH10, MPHOSPH8, MRE11, MRM3, MRPL1, MRPL11, MRPL13, MRPL14, MRPL18, MRPL19, MRPL2, MRPL21, MRPL22, MRPL37, MRPL38, MRPL4, MRPL49, MRPL50, MRPL58, MRPL9, MRPS10, MRPS11, MRPS15, MRPS18B, MRPS2, MRPS22, MRPS23, MRPS25, MRPS26, MRPS27, MRPS30, MRPS31, MRPS34, MRPS35, MRPS5, MRPS6, MRPS7, MRPS9, MRTO4, MSH2, MSH3, MSH6, MSI2, MTA1, MTA2, MTCL1, MTREX, MUS81, MYBBP1A, NAT10, NCBP1, NCBP2, NCOA5, NDUFS2, NDUFS3, NDUFS8, NELFB, NFRKB, NGDN, NHP2, NIFK, NIP7, NIPBL, NKRF, NLE1, NOC2L, NOC3L, NOC4L, NOL10, NOL11, NOL6, NOL7, NOL8, NOL9, NOLC1, NOP10, NOP14, NOP16, NOP2, NOP56, NOP58, NPM1, NPM3, NSD2, NSRP1, NSUN2, NSUN4, NSUN5, NUCLEOLIN, NUDT21, NUMA1, NUP107, NUP133, NUP153, NUP155, NUP160, NUP205, NUP210, NUP214, NUP35, NUP42, NUP54, NUP58, NUP62, NUP85, NUP93, NUP98, NUSAP1, NXF1, OPA1, ORC1, ORC5, PACSIN3, PAK1IP1, PARP1, PARP2, PAXBP1, PBRM1, PCBP1, PCID2, PDCD11, PDS5B, PELP1, PES1, PGAM5, PHC2, PHF10, PHF3, PHF5A, PHF6, PINX1, PIP4K2A, PKP3, PLOD1, PLRG1, PNN, PNO1, POGZ, POLDIP3, POLR1A, POLR1B, POLR1C, POLR1E, POLR2A, POLR2B, POLR2E, POLR2H, POLR3B, POLRMT, POP1, POP4, POP7, PPIA, PPIB, PPIH, PPP1CA, PPP1R12A, PRC1, PRDM10, PRDX1, PRDX3, PRDX4, PRKDC, PRMT1, PRMT5, PRPF19, PRPF3, PRPF4, PRPF40A, PRPF6, PRPF8, PRRC2A, PRRC2C, PSMD11, PSMD3, PSMD6, PSPC1, PTCD3, PUF60, PUM3, PURA, PURB, PWP1, RAB11FIP5, RAB14, RAB21, RAB8A, RACGAP1, RACK1, RAD23B, RAD50, RAE1, RALY, RAN, RBBP5, RBBP7, RBM10, RBM12B, RBM15, RBM15B, RBM17, RBM19, RBM22, RBM25, RBM28, RBM3, RBM34, RBM45, RCC1, RCC2, RCL1, REPIN1, REXO4, RFC1, RFC2, RFC3, RFC4, RFC5, RIF1, RING1, RIOX2, RMP64, RNF2, RNPC3, RNPS1, RPA1, RPA2, RPA3, RPF2, RPL10A, RPL12, RPL13, RPL13A, RPL14, RPL15, RPL18, RPL18A, RPL19, RPL21, RPL22, RPL23, RPL23A, RPL24, RPL27, RPL27A, RPL28, RPL29, RPL30, RPL31, RPL32, RPL34, RPL35, RPL35A, RPL36, RPL37A, RPL38, RPL4, RPL5, RPL6, RPL7, RPL7A, RPL8, RPL9, RPLP0, RPLP1, RPN1, RPN2, RPP25, RPP30, RPP40, RPS10, RPS11, RPS12, RPS13, RPS14, RPS15, RPS16, RPS17, RPS18, RPS19, RPS2, RPS20, RPS21, RPS23, RPS24, RPS25, RPS26, RPS27, RPS28, RPS3, RPS3A, RPS5, RPS6, RPS7, RPS8, RPSA, RRP1, RRP12, RRP1B, RRP7A, RRP8, RRP9, RRS1, RSBN1L, RSF1, RSL1D1, RTCA, RTCB, RTRAF, RUVBL1, RUVBL2, SACM1L, SAFB, SAFB2, SAP18, SAP30BP, SART1, SART3, SCAF11, SDAD1, SDHA, SDHB, SEC13, SEC22B, SEC63, SERBP1, SERPINH1, SF3A1, SF3A2, SF3A3, SF3B1, SF3B2, SF3B3, SF3B4, SF3B5, SF3B6, SIN3A, SIRT7, SLC1A5, SLC25A19, SLC25A3, SLC25A5, SLC3A2, SLC7A5, SLIRP, SLTM, SMARCA2, SMARCB1, SMARCC1, SMARCC2, SMARCD1, SMARCE1, SMC1A, SMC2, SMC3, SMC4, SMC5, SMU1, SNRNP200, SNRNP40, SNRNP70, SNRPA, SNRPA1, SNRPB2, SNRPC, SNRPD1, SNRPD2, SNRPD3, SNRPE, SNRPF, SNRPG, SNU13, SNW1, SON, SPATS2, SPATS2L, SPEN, SPOUT1, SPTAN1, SPTLC1, SPTY2D1, SRBD1, SRFBP1, SRP14, SRP9, SRPK2, SRPRB, SRRM1, SRRT, SRSF1, SRSF3, SRSF7, SRSF9, SSB, SSBP1, SSR1, SSR4, SSRP1, STRBP, STT3A, SUB1, SUGP2, SUPT16H, SURF6, SUV39H1, SUZ12, SYMPK, SYNCRIP, TAF15, TAF1A, TAF1B, TAF1C, TAF2, TAF3, TAF4, TAF5, TAF6, TAF7, TAF8, TAF9, TAPBP, TASOR, TASOR2, TBL2, TBL3, TCERG1, TECR, TEFM, TERF2, TEX10, TFAM, TFB1M, TFIP11, TFRC, THOC2, THRAP3, TIMM50, TJP1, TJP2, TMEM209, TMEM33, TMPO, TMX3, TOE1, TOP2A, TOP2B, TOR1AIP1, TPR, TRA2A, TRA2B, TRIM27, TRIM28, TRIM56, TRIP12, TRIP13, TRRAP, TSLIG3A, TSLIG3B, TSR1, TTF1, TUBA4A, TUFM, U2AF2, U2SURP, UBA1, UBAP2L, UBTF, UCHL5, UHRF1, UPF1, URB1, URB2, USP36, USP39, USP7, UTP15, UTP18, UTP20, UTP23, UTP25, UTP3, UTP4, UTP6, VIRMA, WDR12, WDR18, WDR3, WDR33, WDR36, WDR43, WDR46, WDR5, WDR74, WDR75, WDR76, WDR82, WDR89, WIZ, WTAP, XAB2, XPC, XRCC5, XRCC6, XRN2, YBX1, YLPM1, YTHDC1, YTHDC2, YTHDF2, ZC3H13, ZC3H4, ZC3HAV1, ZCCHC9, ZFC3H1, ZFR, ZMYND11, ZMYND8, ZNF326, ZNF451, ZNF512, ZNF592, ZNF593, ZNF638, ZNF646, ZNF691, ZNF768, ZNF787, ZRANB2

Column: supp_076281.120_Supplemental_Table_S2_Human_SILAC.xlsx-Enriched_Protein_Ratios-Gene_Name
Caption: Supplemental Material
Genes (388): AAAS, ABCF1, ABCF2, ACADVL, ACTR5, ACTR8, AFF1, AHCTF1, AHNAK, AIFM1, ALYREF, APMAP, ARID2, ASPH, ATP5F1A, ATP5F1B, ATP5F1C, ATP5PB, BAG1, BANF1, BAZ1A, BAZ2A, BCAS2, BRD7, BSG, BUB3, BUD31, C1QBP, CANX, CBX4, CD2BP2, CDC40, CDC5L, CDC73, CFAP20, CHAF1B, CHAMP1, CHCHD3, CHLSN, CKAP4, CLP1, CMAS, CMSS1, COIL, COPA, COX5A, CPS1, CPT1A, CWC27, DAZAP1, DDOST, DDX1, DDX17, DDX24, DDX47, DDX49, DDX5, DDX51, DDX52, DDX55, DDX56, DEK, DHX16, DIDO1, DMAP1, DNAJA1, DNAJA2, DNAJA3, DNMT1, DPF2, DPM1, DSP, DYNLL1, EED, EEF1G, EHMT1, EIF2S2, EIF3A, EIF3D, EIF3E, EIF3F, EIF3G, EIF3L, EIF5B, EMD, EMG1, ERCC3, ESF1, ESYT2, EWSR1, EXOSC1, EXOSC10, EXOSC2, EXOSC4, EXOSC5, EXOSC6, EXOSC8, EXOSC9, FGF2, FIBP, FLYWCH1, FXR1, FXR2, GATAD2A, GLG1, GTF3C1, GTF3C2, GTF3C3, GTF3C4, GTF3C5, GTPBP10, HADHA, HADHB, HDAC2, HLTF, HMG20A, HMGB1, HMGB2, HNRNPD, HNRNPH1, HNRNPK, HPSE, HSPA9, HSPD1, IGF2R, INO80, INTS1, KDM2B, KHSRP, KIAA1671, KIF23, KMT2A, KPNB1, KRI1, KRT18, LBR, LDLR, LENG8, LIG3, LMNA, LMNB1, LMNB2, LMO7, LPCAT1, LRWD1, MAP7, MATR3, MAZ, MBD2, MBD4, MCM2, MCM3, MCM4, MCM5, MCM6, MCM7, MEAF6, MECP2, MED14, MEN1, MIDEAS, MKI67, MRE11, MRM3, MRPL11, MRPS30, MSH2, MSI2, MTA1, MTA2, MTREX, MYBBP1A, NAT10, NCOA5, NDUFS2, NDUFS3, NDUFS8, NELFB, NFRKB, NOC2L, NOC4L, NOL8, NOLC1, NOP14, NSRP1, NSUN5, NUMA1, NUP107, NUP133, NUP153, NUP160, NUP205, NUP210, NUP42, NUP54, NUP58, NUP62, NUP85, NUP93, NUP98, NXF1, OPA1, ORC1, ORC5, PA2G4, PACSIN3, PAK1IP1, PBRM1, PCID2, PDS5B, PES1, PHC2, PHF10, PHF6, PIP4K2A, PKP3, PLOD1, PLRG1, PNO1, POGZ, POLDIP3, POLR1A, POLR1B, POLR1C, POLR1E, POLR2A, POLR2B, POLR2E, POLR2H, PPIB, PPIH, PPP1CA, PPP1R12A, PRC1, PRDX3, PRDX4, PRKDC, PRPF19, PRPF3, PRPF4, PRPF6, PRRC2A, PSPC1, RAB11FIP5, RAB14, RAB21, RAB8A, RACGAP1, RAE1, RBBP5, RBBP7, RBM10, RCC1, RCC2, REPIN1, RFC1, RFC2, RFC3, RFC4, RFC5, RIF1, RING1, RIOX2, RNF2, RPL23, RPL9, RPN1, RPN2, RPS10, RPS14, RPS7, RRP1, RRP12, RRP1B, RRP8, RRP9, RSBN1L, RTCB, RTRAF, RUVBL1, RUVBL2, SACM1L, SART1, SDHA, SEC13, SEC22B, SEC63, SERBP1, SERPINH1, SIN3A, SIRT7, SLC1A5, SLC25A19, SLC25A3, SLC3A2, SLC7A5, SLIRP, SMARCA2, SMARCB1, SMARCC1, SMARCC2, SMARCD1, SMARCE1, SMC1A, SMC2, SMC3, SMC4, SMC5, SMU1, SNRNP40, SNRPA1, SNRPB2, SNRPD1, SNRPD2, SNRPE, SNRPF, SNRPG, SNW1, SPATS2, SPTAN1, SPTLC1, SPTY2D1, SRFBP1, SRP14, SRP9, SRPRB, SRRT, SSR1, SSR4, SSRP1, STRBP, STT3A, SUB1, SUPT16H, SUZ12, SYMPK, TAF2, TAF8, TBL2, TBL3, TECR, TEFM, TERF2, TFAM, TFB1M, TFRC, THOC2, TIMM50, TJP1, TJP2, TMEM209, TMEM33, TMPO, TMX3, TOE1, TOP2A, TOP2B, TOR1AIP1, TPR, TRIP12, TRRAP, TSLIG3A, TSLIG3B, TUFM, UCHL5, UHRF1, URB1, URB2, USP39, USP7, UTP15, UTP18, UTP25, WDR5, WDR74, WDR82, WDR89, ZC3HAV1, ZFC3H1, ZFR, ZMYND11, ZMYND8, ZNF451, ZNF592, ZNF593, ZNF691, ZNF787, ZRANB2

Column: supp_076281.120_Supplemental_Table_S1_Mouse_SILAC.xlsx-Identified_Protein_Ratios-Human_Homolog
Caption: Supplemental Material
Genes (804): AATF, ABT1, ACIN1, ACTR5, AEN, AHCTF1, AHDC1, ALKBH5, ALYREF, APOBEC3H, AQR, ARGLU1, ARHGEF39, ARMCX1, ASF1A, ASF1B, ATAD5, ATP5F1A, ATP5F1B, ATP5F1C, AURKA, AURKB, AURKC, BAZ1A, BAZ1B, BAZ2A, BAZ2B, BCAS2, BCLAF1, BCLAF3, BICRAL, BLM, BMS1, BOP1, BPTF, BRCA2, BRD9, BRIX1, BUB3, BUD13, BUD31, BYSL, C18orf21, C19orf53, C1orf35, CAAP1, CACNA1A, CACTIN, CAPRIN1, CBLL1, CBX3, CBX5, CCAR1, CCDC59, CCDC86, CCNK, CCNQ, CD2BP2, CDC40, CDC5L, CDC73, CDCA7L, CDCA8, CDK1, CDK10, CDK13, CDK2AP1, CDK9, CEBPZ, CELF1, CENPA, CENPF, CENPO, CENPP, CENPQ, CENPU, CENPV, CFAP20, CHD1, CHD2, CHD3, CHD4, CHD6, CHD8, CHD9, CHTOP, CIRBP, CLASP2, CLK1, CLK3, CLK4, CMAS, CNBP, COIL, CPSF1, CPSF2, CPSF3, CPSF4, CPSF6, CPSF7, CRNKL1, CSNK1A1, CSNK1D, CSNK2A2, CWC15, CWC22, CWC25, CWF19L2, DAXX, DAZAP1, DCAF13, DDB1, DDX1, DDX10, DDX17, DDX18, DDX21, DDX24, DDX27, DDX28, DDX31, DDX39A, DDX39B, DDX3X, DDX41, DDX42, DDX46, DDX47, DDX49, DDX5, DDX50, DDX51, DDX52, DDX54, DDX55, DDX56, DEK, DGCR8, DHX15, DHX16, DHX30, DHX33, DHX36, DHX37, DHX38, DHX8, DHX9, DIDO1, DIMT1, DKC1, DMAP1, DNAJA2, DNAJC9, DND1, DNMT1, DNTTIP2, DPY30, DROSHA, DSP, DST, DUSP11, EBNA1BP2, EED, EEF1A2, EFTUD2, EHMT1, EHMT2, EIF3A, EIF4A3, EIF4B, EIF6, ELAVL1, ELOC, EMG1, ENY2, EP400, EPB41L5, ERH, ESCO2, EWSR1, EXOSC10, EXOSC2, EXOSC3, EXOSC4, EXOSC7, FAM32A, FBL, FBLL1, FBXW11, FCF1, FIP1L1, FLYWCH1, FMR1, FN1, FRG1, FTSJ3, FUBP3, FUS, FXR1, FYTTD1, GAR1, GATAD2B, GDF3, GLYR1, GNL2, GNL3L, GPATCH4, GRWD1, GTF2E2, GTF2F2, GTF3C1, GTF3C4, GZF1, H1-0, H1-1, H1-10, H1-2, H1-3, H1-4, H1-5, H1-6, HASPIN, HCFC1, HDAC1, HDAC2, HEATR1, HELLS, HERC2, HJURP, HMGA1, HNRNPA0, HNRNPA2B1, HNRNPA3, HNRNPAB, HNRNPC, HNRNPD, HNRNPDL, HNRNPF, HNRNPH1, HNRNPH2, HNRNPH3, HNRNPK, HNRNPR, HNRNPU, HP1BP3, HSD17B12, HSPA2, HSPA5, HSPA9, HSPB1, ICE1, IGF2BP1, IK, ILF2, ILF3, IMP3, IMP4, INCENP, INIP, ISG20L2, ITGAM, JARID2, KAT8, KDM1A, KDM5A, KIF18A, KIF20B, KIF23, KLF2, KLF4, KLF8, KMT2A, KNOP1, KPNA2, KRI1, KRR1, L1TD1, LARP7, LAS1L, LBR, LENG8, LIG3, LLGL2, LLPH, LMNB1, LRWD1, LSM14A, LSM4, LSM8, LUC7L, LUC7L3, LYAR, MAK16, MARK2, MATR3, MBD3, MBD4, MCM2, MCM4, MCM5, MCM6, MCM7, MCRS1, MDN1, MEN1, MFAP1, MGA, MKI67, MORF4L2, MOV10, MPHOSPH10, MPHOSPH8, MRPL15, MRPL20, MRPL21, MRPL22, MRPL24, MRPL28, MRPL33, MRPL34, MRPL38, MRPL4, MRPL41, MRPL43, MRPL44, MRPL47, MRPS22, MRPS30, MRPS34, MRPS5, MRPS6, MRPS7, MRTO4, MSANTD3, MSH2, MSH6, MSL3, MTA1, MTA2, MTF2, MTREX, MYBBP1A, MYEF2, NABP1, NAT10, NCBP1, NCOA5, NCOR2, NGDN, NHP2, NIFK, NIP7, NIPBL, NIPSNAP1, NOB1, NOC2L, NOC3L, NOC4L, NODAL, NOL10, NOL11, NOL6, NOL7, NOL8, NOL9, NOLC1, NOM1, NONO, NOP10, NOP14, NOP16, NOP2, NOP53, NOP56, NOP58, NPM3, NR0B1, NSA2, NSD1, NSD2, NSMCE1, NSMCE3, NSRP1, NSUN2, NSUN5, NUCLEOLIN, NUDT21, NUMA1, NUP160, NUP214, NUSAP1, NVL, NXF1, NXT1, OGT, ORC1, ORC2, ORC3, ORC4, ORC5, PAK1IP1, PARP1, PATZ1, PAXBP1, PBRM1, PCBP3, PCID2, PCM1, PCNT, PDCD7, PELP1, PES1, PHF3, PHF5A, PHRF1, PIP4K2C, PLEC, PLRG1, PNN, PNO1, POLDIP3, POLR1C, POLR1D, POLR1E, POLR2A, POLR2B, POLR2C, POLR2D, POLR2E, POLR2G, POLR2H, POLR2I, POLR2J, POLR2L, POP1, POP4, POP7, PPHLN1, PPIB, PPIH, PPIL1, PPIL3, PPIL4, PPP1CC, PPP1R10, PQBP1, PRDM10, PRDM15, PRDM2, PRDM5, PRP4K, PRPF19, PRPF31, PRPF38A, PRPF4, PRPF40A, PRPF6, PRPF8, PRPH, PRRC2C, PSIP1, PSPC1, PSRC1, PTBP1, PTBP3, PUF60, PUM3, PURA, PURB, PWP1, RACGAP1, RACK1, RALY, RANBP2, RBBP5, RBBP6, RBBP7, RBIS, RBM10, RBM12B, RBM15, RBM15B, RBM17, RBM19, RBM22, RBM25, RBM26, RBM28, RBM3, RBM34, RBM39, RBM45, RBM5, RBM6, RBM8A, RBMX2, RBMXL1, RCC2, RCL1, REST, REXO4, RFC1, RFC2, RFC3, RFC4, RFC5, RIF1, RIOX1, RIOX2, RMP64, RNF2, RNPC3, RNPS1, RP9, RPF1, RPF2, RPL10A, RPL11, RPL13, RPL13A, RPL17-C18orf32, RPL18, RPL19, RPL22, RPL22L1, RPL23, RPL23A, RPL24, RPL26, RPL27, RPL27A, RPL29, RPL30, RPL32, RPL34, RPL37, RPL38, RPL4, RPL6, RPL7, RPL7L1, RPL8, RPLP0, RPP25, RPP30, RPS10, RPS11, RPS12, RPS13, RPS14, RPS15, RPS15A, RPS16, RPS18, RPS19BP1, RPS2, RPS20, RPS21, RPS23, RPS25, RPS26, RPS27, RPS3, RPS3A, RPS4X, RPS5, RPS7, RPS9, RRP12, RRP15, RRP1B, RRP36, RRP7A, RRP8, RRP9, RRS1, RSBN1, RSBN1L, RSL1D1, RTCB, RTRAF, RUVBL1, RUVBL2, SAFB, SAFB2, SALL4, SAP130, SAP18, SAP30, SAP30BP, SART1, SCAF1, SCAF11, SCAF4, SDAD1, SENP2, SERBP1, SETD2, SF3A1, SF3A2, SF3A3, SF3B1, SF3B2, SF3B3, SF3B4, SF3B5, SF3B6, SFN, SGO2, SIN3A, SINHCAF, SKIC8, SLTM, SLX9, SMARCA4, SMARCA5, SMARCAD1, SMARCC1, SMARCD1, SMARCE1, SMC1A, SMC2, SMC3, SMC6, SMU1, SNIP1, SNRNP35, SNRNP40, SNRNP70, SNRPA, SNRPA1, SNRPB2, SNRPC, SNRPD1, SNRPD2, SNRPD3, SNRPF, SNU13, SNW1, SON, SPATS2, SPEN, SPOUT1, SPTAN1, SPTBN1, SRBD1, SRFBP1, SRRM1, SRRM2, SRRT, SRSF1, SRSF2, SRSF3, SRSF4, SRSF5, SRSF6, SRSF7, SRSF9, SS18, SSB, SSBP1, SSRP1, STEEP1, SUB1, SULF2, SUPT16H, SUPT4H1, SUPT6H, SURF6, SUZ12, SYMPK, SYNCRIP, TAF10, TAF15, TAF1A, TAF1B, TAF1C, TAF1D, TAF4, TAF5, TAF7, TARDBP, TASOR, TASOR2, TBL1XR1, TBL3, TCOF1, TECR, TENT2, TERF1, TET1, TEX10, TFIP11, THOC1, THOC2, THRAP3, TJP1, TMA16, TMPO, TOP1, TOP2A, TOP2B, TOPORS, TPX2, TRA2B, TRIM28, TRIM6, TRIP12, TRRAP, TSPYL1, TTF1, TTN, TUBB, TUFM, U2AF2, U2SURP, UBTF, URB1, USP36, USP39, USP42, USP7, UTF1, UTP11, UTP15, UTP18, UTP20, UTP23, UTP3, UTP4, UTP6, VCP, VIRMA, WDR12, WDR18, WDR3, WDR33, WDR36, WDR43, WDR46, WDR5, WDR75, WDR82, WDR83, WDR89, WIZ, WTAP, XAB2, XRN2, YBX1, YBX3, YEATS4, YLPM1, YTHDC1, ZBED6, ZBTB11, ZBTB24, ZBTB40, ZC3H13, ZC3H18, ZC3H4, ZC3H8, ZCCHC17, ZCCHC7, ZCCHC8, ZCCHC9, ZDBF2, ZFAT, ZFC3H1, ZFP1, ZFP37, ZFP57, ZFP62, ZIK1, ZNF106, ZNF189, ZNF22, ZNF24, ZNF260, ZNF281, ZNF292, ZNF326, ZNF335, ZNF383, ZNF407, ZNF446, ZNF462, ZNF48, ZNF512, ZNF574, ZNF638, ZNF646, ZNF655, ZNF668, ZNF689, ZNF7, ZNF717, ZNF771, ZNHIT3, ZRSR2, ZSCAN10, ZSCAN21, ZSCAN25, ZSCAN26

Column: supp_076281.120_Supplemental_Table_S1_Mouse_SILAC.xlsx-Enriched_Proteins_Ratios-Human_Homolog
Caption: Supplemental Material
Genes (504): AATF, AEN, AHCTF1, AHDC1, ALKBH5, ALYREF, AQR, ARGLU1, ARMCX1, ASF1A, ASF1B, ATAD5, ATP5F1A, ATP5F1C, AURKA, AURKB, AURKC, BAZ1A, BAZ1B, BAZ2A, BAZ2B, BCAS2, BICRAL, BLM, BOP1, BPTF, BRD9, BUB3, BUD13, BUD31, C18orf21, C1orf35, CAAP1, CACNA1A, CBX3, CBX5, CCAR1, CCNQ, CD2BP2, CDC40, CDC5L, CDCA7L, CDCA8, CDK1, CDK2AP1, CDK9, CELF1, CENPO, CENPP, CENPQ, CENPU, CENPV, CHD1, CHD3, CHD6, CHD8, CHD9, CLASP2, CLK3, CMAS, CNBP, COIL, CRNKL1, CSNK1A1, CSNK1D, CWC15, CWC22, CWC25, CWF19L2, DAXX, DAZAP1, DCAF13, DDB1, DDX1, DDX10, DDX17, DDX18, DDX24, DDX27, DDX28, DDX31, DDX3X, DDX41, DDX46, DDX47, DDX49, DDX5, DDX51, DDX52, DDX55, DDX56, DEK, DGCR8, DHX16, DHX30, DHX33, DHX37, DHX38, DHX8, DIMT1, DMAP1, DNAJA2, DND1, DNMT1, DROSHA, DSP, DST, EED, EEF1A2, EFTUD2, EHMT1, EHMT2, EIF3A, EIF4A3, ELAVL1, ELOC, EMG1, ENY2, EPB41L5, ESCO2, EWSR1, FAM32A, FBL, FBLL1, FBXL6, FMR1, FN1, FRG1, FUBP3, FUS, FXR1, GATAD2B, GDF3, GLYR1, GNL2, GNL3L, GPATCH4, GRWD1, GTF3C1, GTF3C4, GZF1, H1-10, HASPIN, HDAC1, HDAC2, HERC2, HNRNPAB, HNRNPD, HNRNPF, HNRNPH1, HNRNPH2, HNRNPH3, HNRNPL, HNRNPR, HNRNPU, HP1BP3, HSD17B12, HSPA9, HSPB1, IGF2BP1, IK, ILF2, ILF3, IMP3, IMP4, INCENP, JARID2, KAT8, KDM1A, KIF18A, KIF20B, KIF23, KLF2, KLF4, KNOP1, KPNA2, KRI1, KRR1, L1TD1, LAS1L, LBR, LENG8, LIG3, LIN28A, LLGL2, LRWD1, LSM4, LUC7L, LUC7L3, LYAR, MARK2, MATR3, MBD3, MBD4, MCM2, MCM4, MCM5, MCM6, MCM7, MCRS1, MDN1, MEN1, MFAP1, MGA, MKI67, MORF4L2, MPHOSPH10, MRPL21, MRPL22, MRPL33, MRPL4, MRPL43, MRPL44, MRPS22, MRPS30, MRPS34, MRPS6, MRPS7, MSH2, MSH6, MTA1, MTA2, MTF2, MYBBP1A, NAT10, NCBP1, NGDN, NIP7, NIPBL, NIPSNAP1, NOB1, NOC3L, NOC4L, NODAL, NOL10, NOL6, NOL7, NOL9, NOLC1, NOM1, NONO, NOP14, NOP56, NPM3, NR0B1, NSD1, NSD2, NSRP1, NSUN2, NSUN5, NUCLEOLIN, NUMA1, NUP160, NUP214, NVL, NXF1, NXT1, OGT, ORC1, ORC2, ORC3, ORC4, ORC5, PAK1IP1, PARP1, PATZ1, PBRM1, PCID2, PCM1, PDCD7, PELP1, PES1, PHF5A, PHF8, PHRF1, PIP4K2C, PLEC, PLRG1, PNN, PNO1, POLDIP3, POLR1D, POLR1E, POP4, POP7, PPIB, PPIH, PPIL1, PPIL4, PPP1CC, PPP1R10, PQBP1, PRDM10, PRDM15, PRP4K, PRPF19, PRPF31, PRPF38A, PRPF4, PRPF40A, PRPF6, PRPF8, PRRC2C, PSIP1, PSPC1, PSRC1, PTBP1, PTBP3, PURB, RACGAP1, RANBP2, RBBP5, RBBP6, RBBP7, RBIS, RBM10, RBM12B, RBM15, RBM15B, RBM19, RBM25, RBM26, RBM3, RBM39, RBM45, RBM5, RBM6, RBMX2, RCC2, REST, REXO4, RFC1, RFC2, RFC3, RFC4, RFC5, RIF1, RIOX2, RMP64, RNF2, RNPC3, RNPS1, RP9, RPL22L1, RPL23, RPL27, RPL30, RPL38, RPL9, RPP25, RPP30, RPS14, RPS15A, RPS17, RPS19BP1, RPS20, RPS25, RPS3A, RPS5, RPS7, RRP12, RRP1B, RRP36, RRP7A, RRP8, RRP9, RSBN1L, RTCB, RTRAF, RUVBL1, RUVBL2, SAFB2, SALL4, SAP30, SART1, SCAF11, SCAF4, SDAD1, SENP2, SERBP1, SF3A1, SF3A2, SF3B4, SF3B5, SF3B6, SFN, SGO2, SINHCAF, SKP1, SLTM, SLX9, SMARCA4, SMARCA5, SMARCAD1, SMARCC1, SMARCD1, SMC6, SMU1, SNIP1, SNRNP35, SNRNP40, SNRPA1, SNRPB2, SNW1, SON, SPEN, SPOUT1, SPTBN1, SRBD1, SRFBP1, SRRM1, SRRM2, SRSF3, SSBP1, SSRP1, SUB1, SUPT16H, SUPT4H1, SUZ12, SYNCRIP, TAF10, TAF15, TAF1A, TAF1B, TAF1C, TAF1D, TAF4, TAF5, TAF7, TARDBP, TECR, TENT2, TERF1, TET1, TEX10, THOC1, THOC2, TJP1, TMA16, TMPO, TOP1, TOP2A, TOP2B, TPX2, TRIM28, TRIP12, TTF1, TUBB, TUFM, U2AF2, U2SURP, UBTF, URB1, USP39, USP7, UTP18, UTP3, WDR12, WDR18, WDR43, WDR46, WDR5, WDR82, WDR83, WDR89, WIZ, XAB2, XRN2, YEATS4, ZBED6, ZBTB24, ZC3H13, ZC3H18, ZC3H4, ZC3H8, ZCCHC17, ZCCHC9, ZDBF2, ZFC3H1, ZFP1, ZFP37, ZFP57, ZIK1, ZNF106, ZNF24, ZNF260, ZNF281, ZNF292, ZNF335, ZNF383, ZNF429, ZNF446, ZNF462, ZNF48, ZNF512, ZNF574, ZNF638, ZNF646, ZNF655, ZNF668, ZNF689, ZNHIT3, ZSCAN21, ZSCAN26
